Paper: PMC3878057
Gene lists read by software from the paper's tables and supplementary files (Rummagene). Names were converted to human gene symbols, whatever the organism studied; row order is not kept.

Column: v1.xml-Table_2-Target_gene_symbol
Genes (21): CKAP4 NOL4L CEBPA CCND3 ARHGEF17 ASB13 FAXDC2 ADA2 CDKN1A CTTN BCL2L2 ADCY6 CXCL3 EGLN3 ENDOD1 CD177 CD9 BCL2L1 ABCC3 ARHGAP6 ADRA2A

Column: v1.xml-Table_3-Gene_symbol
Genes (34): KIAA0513 TUBA8 UBE2L6 RGS6 HEXIM1 CXCL3 PDGFB PDE3A PDE5A CCND3 SEC14L5 CDKN1A ITGB3 PANX1 F2RL2 PCSK6 IRS2 SERPINE1 KCNA3 SNN MFAP3L THBS1 RGS10 TNFRSF1B HTR2A LIPC TSPAN9 GLYATL1 BCL2L2 GABRE PLA2G4C ARHGAP6 TIMM13 ZXDB

Column: v1.xml-Table_4-Gene_symbol
Genes (26): PDGFB ITGB5 GNAZ CAVIN2 PCSK6 MRPS16 TRPC6 HEXIM1 ARHGAP6 TRIM14 PALM RPUSD1 SEC14L5 CDHR1 RAB3D LRRC32 RGS6 GP5 PDE5A POFUT1 RGS10 CEACAM6 SERPINE1 PANX1 GABRE CTTN
